Paper: PMC13531452
Source: Rummagene, which extracts columns of genes from supplementary tables. Genes are given as human symbols even where the study used another organism, and not in the table's order.

Column: v1.xml-Table_1-IRs
Genes (10): BTLA, CD200, CD22, CD276, CLEC4C, CTLA4, HAVCR2, LAG3, TIGIT, VSTM1
